Paper: PMC4374426
Source: Rummagene, which extracts columns of genes from supplementary tables. Genes are given as human symbols even where the study used another organism, and not in the table's order.

Column: v1.xml-Table_1-Locus
Genes (6): GPD1, PLB1, CUBN, SOD1, MYH7, USP7
